Gene lists read by software from the paper's tables and supplementary files (Rummagene). Names were converted to human gene symbols, whatever the organism studied; row order is not kept.

Genes (5): ATP5PF, F5, F7, F3, F2
Column: 12858_2016_Article_62.nxml--Sample
Caption: membrane (IM) fraction was separated from the cytosolic soluble protein (SP) fraction by ultracentrifugation (**1**)  Enrichment of Lis activity from spheroplasts of T. linaloolentis 47LolF1F2F3F4F5F6F7

Paper: PMC4791888
